Paper: PMC9465336
Gene lists read by software from the paper's tables and supplementary files (Rummagene). Names were converted to human gene symbols, whatever the organism studied; row order is not kept.

Column: fgene-13-970507.nxml--Gene_symbol
Caption: SLC27A6, NEUROD4 and HMGB4 with statistically nonsignificant p values in multivariate Cox regression analysis (**Table 2**)  Eleven mrDEGs identified as a DNA methylation signature prognostic modelTACR3GABRA5MYEOVTRPM8NLRP13KCNU1SLC27A6EDN3NEUROD4SLC34A1HMGB4
Genes (11): EDN3, GABRA5, HMGB4, KCNU1, MYEOV, NEUROD4, NLRP13, SLC27A6, SLC34A1, TACR3, TRPM8
